Paper: PMC5356593
Gene lists read by software from the paper's tables and supplementary files (Rummagene). Names were converted to human gene symbols, whatever the organism studied; row order is not kept.

Column: oncotarget-07-68833-s002.xlsx-All4CLLSamples-gene; oncotarget-07-68833-s002.xlsx-Remove_10pc_variants-gene
Caption: 17 genes between S1, S2, S3 and S4 was also performed (Figure 1C and **Supplementary Table S2**)
Genes (16): ACAA1, ATM, BCOR, BIRC3, BRAF, BTK, FAT3, FBXW7, KRAS, MYD88, NOTCH1, PLCG2, SF3B1, SPEN, TP53, XPO1

Column: oncotarget-07-68833-s002.xlsx-Remove_SNPs-gene
Caption: 17 genes between S1, S2, S3 and S4 was also performed (Figure 1C and **Supplementary Table S2**)
Genes (14): ATM, BCOR, BIRC3, BRAF, BTK, FAT3, FBXW7, KRAS, NOTCH1, PLCG2, SF3B1, SPEN, TP53, XPO1

Column: oncotarget-07-68833-s002.xlsx-Sheet3-gene
Caption: 17 genes between S1, S2, S3 and S4 was also performed (Figure 1C and **Supplementary Table S2**)
Genes (11): ATM, BCOR, BIRC3, BRAF, BTK, FBXW7, PLCG2, SF3B1, SPEN, TP53, XPO1
